Gene lists read by software from the paper's tables and supplementary files (Rummagene). Names were converted to human gene symbols, whatever the organism studied; row order is not kept.

Genes (10): ADAMTS9, CCN2, CLIC3, GAPDH, HSPA2, HSPB1, MMP11, MMP9, PDGFRB, SERPINE1
Column: main.nxml--HGNC_Gene_Symbols

Genes (10): CREB3L2, ELK3, GLIS2, HIC1, NFATC4, NPAS2, NR2F2, TWIST1, TWIST2, ZNF469
Column: main.nxml--Transcription_Factor; mmc2.docx-0-Transcription_Factor

Genes (678): A2M, AAR2, AASS, ABCA1, ABCA5, ABHD4, ABLIM1, ACADM, ADAMTS9, ADAMTSL4, ADCY3, ADCY9, ADGRE2, ADGRE5, AFF1, AGT, AGTRAP, AIF1L, AKR1A1, ALDH18A1, ALDH3B1, ALDH5A1, ALPG, AMD1, AMIGO2, AMOT, ANGPT2, ANKH, ANKRD12, ANKRD2, ANKRD33B, ANO2, ANPEP, ANTXR2, ANXA3, AP1M1, AP1S2, AP3B1, APOA2, APOE, AQP3, ARHGAP22, ARHGAP29, ARHGEF1, ARHGEF17, ARID5B, ARMC9, ASPH, ATP13A2, ATP2B1, ATP6V0D2, ATRX, AVPI1, B4GALT4, B4GALT6, BACH1, BBS10, BCAM, BHMT2, BICDL1, BKGD, BMAL2, BRIX1, BST2, C1orf198, C2CD3, C6orf132, C6orf141, CACNA2D4, CALD1, CAPRIN2, CARD11, CAVIN4, CBX6, CCDC102A, CCDC80, CCDC88B, CCL20, CCN2, CCN5, CCND1, CCNE1, CCT3, CD44, CD70, CD81, CD82, CDCA4, CDH1, CDK17, CDR2, CDV3, CEBPD, CFAP45, CGN, CGNL1, CHST14, CISD1, CITED2, CKAP2L, CKLF, CLIC1, CLIC3, CLU, CMTM3, CNIH3, CNN3, COL16A1, COL1A1, COL6A1, COL6A2, COL6A3, COL9A2, CORO2B, COTL1, CPEB4, CPLANE1, CPM, CPNE1, CPNE5, CPSF4, CPT2, CRIM1, CRYBG2, CSDC2, CSF1, CSPP1, CSRP1, CST1, CTDSP1, CTSZ, CUL4B, CYB5A, CYP2R1, CYRIA, DAG1, DCBLD2, DCLK1, DCTD, DDX20, DES, DHRS7, DLG1, DMGDH, DNAJB4, DNAJC21, DNAJC6, DNER, DNMBP, DNMT3L, DOCK4, DOP1B, DPAGT1, DPP4, DPYSL3, DSE, DUSP5, DUSP6, DUSP7, DUSP8, DYRK2, DZIP3, E2F4, EBP, ECE1, ECSCR, EDN1, EEIG2, EFEMP1, EHD1, EIF6, ELAC2, ELAPOR2, ELF3, ELK1, ELK3, EML1, EMP1, ENG, EPB41L1, EPB41L3, EPHA2, EPHA4, EPS8, EPS8L2, EPSTI1, ERCC1, ERGIC1, ERICH5, ERN1, ERRFI1, ERVFRD-1, ETS1, ETV4, ETV5, F2RL1, FADS3, FAM107B, FAM167A, FAM20C, FAM43A, FAM9B, FBXL6, FCER1G, FERMT3, FGD1, FLG, FMN1, FMNL3, FNBP1, FNIP2, FOLR1, FOSL1, FOXO4, FSTL3, FZD1, G0S2, GAB2, GABARAPL1, GADD45B, GADD45GIP1, GALNT10, GCC2, GFPT2, GFUS, GGA2, GIT1, GJB2, GLCCI1, GLRX5, GNA12, GNAL, GOLGA4, GOT2, GPAA1, GPLD1, GPNMB, GRB10, GRN, GSTO1, GTF3C2, GTPBP3, HAVCR1, HEBP1, HECW1, HEXIM1, HHLA1, HK2, HLA-C, HM13, HMGA2, HMGCS1, HMMR, HPCAL1, HPS5, HSD11B1, HSP90AA1, HSPA1A, HSPA2, HSPB1, HTATIP2, HTR1D, ID2, IDH1, IDI1, IER3, IFI6, IFIT3, IFRD2, IFT74, IGFBP3, IGFBP4, IGFL1, IGFN1, IL18, IL1A, IL1B, IL31RA, IL4R, INAVA, INHBA, INTS15, INTS5, IQSEC1, ITGA2, ITGA6, ITGAM, ITPRID2, ITSN1, JPH2, JUND, KANK2, KATNB1, KCND3, KCNG1, KCP, KIAA1549L, KIF21B, KIF5B, KLC4, KLF6, KRT34, KRT79, KTN1, LACTB, LAMA4, LAMB2, LAMP3, LAPTM5, LARP7, LATS2, LHFPL2, LIMCH1, LIMD1, LIMS2, LOXL4, LTB, LTBP1, LTBP2, LYPD6, LZTS2, MAD2L2, MAMDC2, MAMLD1, MAP1LC3C, MAP3K9, MAPK8IP2, MAPT, MARCKSL1, MARCO, MCAM, MDK, MEGF6, MFAP1, MFAP2, MFHAS1, MLPH, MMD, MMP1, MMP11, MMP24, MMP9, MOB3B, MOCOS, MPHOSPH8, MRAS, MSC, MSN, MSRA, MSX1, MTMR10, MTMR11, MUC4, MVD, MXRA8, MYC, MYEOV, MYH10, MYH14, MYH15, MYH9, MYL6, MYLK3, MYO18A, MYO18B, MYO1C, MYO5B, NAMPT, NAP1L1, NAV2, NAV3, NBEAL2, NDRG1, NECTIN1, NEK6, NEK8, NFYB, NHERF1, NHS, NIBAN1, NID1, NIP7, NISCH, NLE1, NMRK2, NOL6, NOTCH1, NPAS2, NPPB, NRG4, NRIP1, NRP1, NT5C2, NUAK1, OAF, OGDHL, OLFML2A, OMA1, OPTN, OSBPL6, OSTC, PAF1, PAG1, PALS1, PAOX, PARD3B, PARP14, PARP9, PATJ, PAX8, PCBP2, PCLO, PCOLCE2, PDCD10, PDE6A, PDGFA, PDGFRB, PERP, PGAM5, PGF, PHC2, PHLDA1, PIAS1, PIGS, PIK3C2A, PKP2, PLAAT2, PLAAT3, PLCB4, PLCD3, PLCXD1, PLEK2, PLEKHA6, PLEKHA7, PLOD1, PLPP3, PLXNA1, PLXNB2, PLXNC1, POC1B, PODXL, POGK, POLR1G, POLR3G, POLRMT, POP1, POU2F1, POU2F2, PPARGC1A, PPFIBP1, PPIG, PPL, PPM1F, PPME1, PRKRIP1, PRMT6, PRNP, PRPF19, PRSS8, PSD3, PSENEN, PSG1, PSG2, PSG4, PSIP1, PTK2B, PTPRK, PTS, PTX3, PUS10, RAB11FIP1, RAB20, RAB5B, RAB5IF, RAD50, RASSF7, RDX, REEP4, RFX2, RHEB, RILP, RNF126, RNF144A, ROBO4, RPL10, RPL15, RPL35A, RPL36A, RPS29, RSAD1, S100A16, SAA1, SAA2, SAMD9L, SAP30, SCARA3, SCARF1, SCG5, SDC1, SEC61A1, SEC61B, SEMA3B, SEMA3C, SEMA4B, SEMA4C, SEMA4D, SENP3, SERF2, SERPIND1, SERPINE1, SERPINE2, SGK1, SGPL1, SH3PXD2A, SH3PXD2B, SH3RF3, SH3TC2, SHANK3, SHISAL1, SHOC1, SHROOM3, SHTN1, SIK1, SLC14A1, SLC19A1, SLC1A5, SLC1A7, SLC20A1, SLC25A37, SLC27A4, SLC33A1, SLC39A14, SLC45A3, SLC52A2, SLC5A6, SLC8B1, SLC9A7, SLCO4A1, SLPI, SLTM, SLX9, SMAGP, SMIM10, SMOX, SMURF1, SNAP25, SNAPC1, SND1, SNTA1, SNU13, SNX25, SORBS2, SORBS3, SORT1, SOST, SOWAHC, SOX4, SOX9, SPARC, SPATS2L, SPIRE2, SPRED1, SPRED2, SPRY2, SPRY4, SPSB4, SPTAN1, SRP14, SSBP4, SSC4D, ST13, ST3GAL1, STARD8, STK10, STS, STX11, STX16, STX1A, STXBP6, SYNPO, SYNPO2L, SYTL5, TAB3, TAX1BP1, TBX3, TCAF1, TCEAL9, TEAD1, TENM2, TENM3, TEX261, TFAP2A, TFAP4, TFPI2, TGFB1, TGFB2, TGFBR2, TGM1, TIE1, TIMP1, TIMP2, TJP3, TLCD4, TM4SF1, TM7SF2, TMC6, TMC8, TMCC3, TMED10, TMEM130, TMEM132A, TMEM139, TMEM158, TMEM160, TMEM258, TMEM39B, TMEM63A, TMEM94, TMEM97, TMPRSS3, TNC, TNFSF15, TNNC1, TOMM40, TOMM40L, TOX2, TP53INP2, TPD52L2, TPM1, TRAF1, TRANK1, TRIM37, TRIM65, TRNP1, TRPV2, TSC22D1, TSPAN14, TSPAN5, TSPO, TTC9, TUBB, TUBB4A, TUFT1, UGP2, UPB1, UPF2, UPF3A, UPF3B, UQCRB, URGCP, USP8, UTRN, VANGL1, VASP, VDR, VEGFC, VEPH1, VLDLR, VSIR, VTN, WDR5, WIPF1, WWC1, XPA, YPEL3, ZBTB1, ZC3H7A, ZC3HAV1, ZDBF2, ZNF136, ZNF283, ZNF404, ZNF496, ZNF598, ZNF607, ZNF699, ZNF844, ZNF92
Column: mmc1.xlsx-S5_-_Common_695_Genes-HGNC_Gene_Symbol

Genes (1609): ADNP, ADNP2, AEBP1, AEBP2, AHCTF1, AHDC1, AHR, AHRR, AIRE, AKAP8, AKAP8L, AKNA, ALX1, ALX3, ALX4, ANHX, ANKZF1, AR, ARGFX, ARHGAP35, ARID2, ARID3A, ARID3B, ARID3C, ARID5A, ARID5B, ARNT, ARNT2, ARX, ASCL1, ASCL2, ASCL3, ASCL4, ASCL5, ASH1L, ATF1, ATF2, ATF3, ATF4, ATF5, ATF6, ATF6B, ATF7, ATMIN, ATOH1, ATOH7, ATOH8, BACH1, BACH2, BARHL1, BARHL2, BARX1, BARX2, BATF, BATF2, BATF3, BAZ2A, BAZ2B, BBX, BCL11A, BCL11B, BCL6, BCL6B, BHLHA15, BHLHA9, BHLHE22, BHLHE23, BHLHE40, BHLHE41, BMAL1, BMAL2, BNC1, BNC2, BPTF, BRF2, BSX, CAMTA1, CAMTA2, CARF, CASZ1, CBLL2, CBX2, CC2D1A, CCDC17, CDC5L, CDX1, CDX2, CDX4, CEBPA, CEBPB, CEBPD, CEBPE, CEBPG, CEBPZ, CENPA, CENPB, CENPS, CENPT, CENPX, CGGBP1, CHAMP1, CHCHD3, CIC, CLOCK, CPEB1, CPXCR1, CREB1, CREB3, CREB3L1, CREB3L2, CREB3L3, CREB3L4, CREB5, CREBL2, CREBZF, CREM, CRX, CSRNP1, CSRNP2, CSRNP3, CTCF, CTCFL, CUX1, CUX2, CXXC1, CXXC4, CXXC5, DACH1, DACH2, DBP, DBX1, DBX2, DDIT3, DEAF1, DLX1, DLX2, DLX3, DLX4, DLX5, DLX6, DMBX1, DMRT1, DMRT2, DMRT3, DMRTA1, DMRTA2, DMRTB1, DMRTC2, DMTF1, DNMT1, DNTTIP1, DOT1L, DPF1, DPF3, DPRX, DR1, DRAP1, DRGX, DUX4, DUXA, DZIP1, E2F1, E2F2, E2F3, E2F4, E2F5, E2F6, E2F7, E2F8, E4F1, EBF1, EBF2, EBF3, EBF4, EEA1, EGR1, EGR2, EGR3, EGR4, EHF, ELF1, ELF2, ELF3, ELF4, ELF5, ELK1, ELK3, ELK4, EMX1, EMX2, EN1, EN2, EOMES, EPAS1, ERF, ERG, ESR1, ESR2, ESRRA, ESRRB, ESRRG, ESX1, ETS1, ETS2, ETV1, ETV2, ETV3, ETV3L, ETV4, ETV5, ETV6, ETV7, EVX1, EVX2, FAM170A, FBXL19, FERD3L, FEV, FEZF1, FEZF2, FIGLA, FIZ1, FLI1, FLYWCH1, FOS, FOSB, FOSL1, FOSL2, FOXA1, FOXA2, FOXA3, FOXB1, FOXB2, FOXC1, FOXC2, FOXD1, FOXD2, FOXD3, FOXD4, FOXD4L1, FOXD4L3, FOXD4L4, FOXD4L5, FOXD4L6, FOXE1, FOXE3, FOXF1, FOXF2, FOXG1, FOXH1, FOXI1, FOXI2, FOXI3, FOXJ1, FOXJ2, FOXJ3, FOXK1, FOXK2, FOXL1, FOXL2, FOXM1, FOXN1, FOXN2, FOXN3, FOXN4, FOXO1, FOXO3, FOXO4, FOXO6, FOXP1, FOXP2, FOXP3, FOXP4, FOXQ1, FOXR1, FOXR2, FOXS1, GABPA, GATA1, GATA2, GATA3, GATA4, GATA5, GATA6, GATAD2A, GATAD2B, GBX1, GBX2, GCM1, GCM2, GFI1, GFI1B, GLI1, GLI2, GLI3, GLI4, GLIS1, GLIS2, GLIS3, GLMP, GLYR1, GMEB1, GMEB2, GPBP1, GPBP1L1, GRHL1, GRHL2, GRHL3, GSC, GSC2, GSX1, GSX2, GTF2B, GTF2I, GTF2IRD1, GTF2IRD2, GTF2IRD2B, GTF3A, GZF1, HAND1, HAND2, HBP1, HDX, HELT, HES1, HES2, HES3, HES4, HES5, HES6, HES7, HESX1, HEY1, HEY2, HEYL, HHEX, HIC1, HIC2, HIF1A, HIF3A, HINFP, HIVEP1, HIVEP2, HIVEP3, HLF, HLX, HMBOX1, HMG20A, HMG20B, HMGA1, HMGA2, HMGN3, HMX1, HMX2, HMX3, HNF1A, HNF1B, HNF4A, HNF4G, HOMEZ, HOXA1, HOXA10, HOXA11, HOXA13, HOXA2, HOXA3, HOXA4, HOXA5, HOXA6, HOXA7, HOXA9, HOXB1, HOXB13, HOXB2, HOXB3, HOXB4, HOXB5, HOXB6, HOXB7, HOXB8, HOXB9, HOXC10, HOXC11, HOXC12, HOXC13, HOXC4, HOXC5, HOXC6, HOXC8, HOXC9, HOXD1, HOXD10, HOXD11, HOXD12, HOXD13, HOXD3, HOXD4, HOXD8, HOXD9, HSF1, HSF2, HSF4, HSF5, HSFX1, HSFX2, HSFY1, HSFY2, IKZF1, IKZF2, IKZF3, IKZF4, IKZF5, INSM1, INSM2, IRF1, IRF2, IRF3, IRF4, IRF5, IRF6, IRF7, IRF8, IRF9, IRX1, IRX2, IRX3, IRX4, IRX5, IRX6, ISL1, ISL2, ISX, JAZF1, JDP2, JRK, JRKL, JUN, JUNB, JUND, KAT7, KCMF1, KCNIP3, KDM2A, KDM2B, KDM5B, KIN, KLF1, KLF10, KLF11, KLF12, KLF13, KLF14, KLF15, KLF16, KLF17, KLF2, KLF3, KLF4, KLF5, KLF6, KLF7, KLF8, KLF9, KMT2A, KMT2B, L3MBTL1, L3MBTL3, L3MBTL4, LBX1, LBX2, LCOR, LCORL, LEF1, LEUTX, LHX1, LHX2, LHX3, LHX4, LHX5, LHX6, LHX8, LHX9, LIN28A, LIN28B, LIN54, LMX1A, LMX1B, LTF, LYL1, MAF, MAFA, MAFB, MAFF, MAFG, MAFK, MAX, MAZ, MBD1, MBD2, MBD3, MBD4, MBD6, MBNL2, MECOM, MECP2, MEF2A, MEF2B, MEF2C, MEF2D, MEIS1, MEIS2, MEIS3, MEOX1, MEOX2, MESP1, MESP2, MGA, MITF, MIXL1, MKX, MLX, MLXIP, MLXIPL, MNT, MNX1, MSANTD1, MSANTD3, MSANTD4, MSC, MSGN1, MSX1, MSX2, MTERF1, MTERF2, MTERF3, MTERF4, MTF1, MTF2, MXD1, MXD3, MXD4, MXI1, MYB, MYBL1, MYBL2, MYC, MYCL, MYCN, MYF5, MYF6, MYNN, MYOD1, MYOG, MYPOP, MYRF, MYRFL, MYSM1, MYT1, MYT1L, MZF1, NACC2, NAIF1, NANOG, NANOGNB, NANOGP8, NCOA1, NCOA2, NCOA3, NEUROD1, NEUROD2, NEUROD4, NEUROD6, NEUROG1, NEUROG2, NEUROG3, NFAT5, NFATC1, NFATC2, NFATC3, NFATC4, NFE2, NFE2L1, NFE2L2, NFE2L3, NFIA, NFIB, NFIC, NFIL3, NFIX, NFKB1, NFKB2, NFX1, NFXL1, NFYA, NFYB, NFYC, NHLH1, NHLH2, NKRF, NME2, NOBOX, NOTO, NPAS1, NPAS2, NPAS3, NPAS4, NR0B1, NR1D1, NR1D2, NR1H2, NR1H3, NR1H4, NR1I2, NR1I3, NR2C1, NR2C2, NR2E1, NR2E3, NR2F1, NR2F2, NR2F6, NR3C1, NR3C2, NR4A1, NR4A2, NR4A3, NR5A1, NR5A2, NR6A1, NRF1, NRL, OLIG1, OLIG2, OLIG3, ONECUT1, ONECUT2, ONECUT3, OSR1, OSR2, OTP, OTX1, OTX2, OVOL1, OVOL2, OVOL3, PA2G4, PATZ1, PAX1, PAX2, PAX3, PAX4, PAX5, PAX6, PAX7, PAX8, PAX9, PBX1, PBX2, PBX3, PBX4, PCGF2, PCGF6, PDX1, PEG3, PGR, PHF1, PHF20, PHF21A, PHOX2A, PHOX2B, PIN1, PITX1, PITX2, PITX3, PKNOX1, PKNOX2, PLAG1, PLAGL1, PLAGL2, PLSCR1, POGK, POU1F1, POU2AF1, POU2F1, POU2F2, POU2F3, POU3F1, POU3F2, POU3F3, POU3F4, POU4F1, POU4F2, POU4F3, POU5F1, POU5F1B, POU5F2, POU6F1, POU6F2, PPARA, PPARD, PPARG, PRDM1, PRDM10, PRDM12, PRDM13, PRDM14, PRDM15, PRDM16, PRDM2, PRDM4, PRDM5, PRDM6, PRDM8, PRDM9, PREB, PRMT3, PROP1, PROX1, PROX2, PRR12, PRRX1, PRRX2, PTF1A, PURA, PURB, PURG, RAG1, RARA, RARB, RARG, RAX, RAX2, RBAK, RBCK1, RBPJ, RBPJL, RBSN, REL, RELA, RELB, REPIN1, REST, REXO4, RFX1, RFX2, RFX3, RFX4, RFX5, RFX6, RFX7, RFX8, RHOXF1, RHOXF2, RHOXF2B, RLF, RORA, RORB, RORC, RREB1, RUNX1, RUNX2, RUNX3, RXRA, RXRB, RXRG, SAFB, SAFB2, SALL1, SALL2, SALL3, SALL4, SATB1, SATB2, SCAND3, SCMH1, SCML4, SCRT1, SCRT2, SCX, SEBOX, SETBP1, SETDB1, SETDB2, SGSM2, SHOX, SHOX2, SIM1, SIM2, SIX1, SIX2, SIX3, SIX4, SIX5, SIX6, SKI, SKIL, SKOR1, SKOR2, SLC2A4RG, SMAD1, SMAD3, SMAD4, SMAD5, SMAD9, SMYD3, SNAI1, SNAI2, SNAI3, SNAPC2, SNAPC4, SNAPC5, SOHLH1, SOHLH2, SON, SOX1, SOX10, SOX11, SOX12, SOX13, SOX14, SOX15, SOX17, SOX18, SOX2, SOX21, SOX3, SOX30, SOX4, SOX5, SOX6, SOX7, SOX8, SOX9, SP1, SP100, SP110, SP140, SP140L, SP2, SP3, SP4, SP5, SP6, SP7, SP8, SP9, SPDEF, SPEN, SPI1, SPIB, SPIC, SPZ1, SRCAP, SREBF1, SREBF2, SRF, SRY, ST18, STAT1, STAT2, STAT3, STAT4, STAT5A, STAT5B, STAT6, TAL1, TAL2, TBP, TBPL1, TBPL2, TBR1, TBX1, TBX10, TBX15, TBX18, TBX19, TBX2, TBX20, TBX21, TBX22, TBX3, TBX4, TBX5, TBX6, TBXT, TCF12, TCF15, TCF20, TCF21, TCF23, TCF24, TCF3, TCF4, TCF7, TCF7L1, TCF7L2, TCFL5, TEAD1, TEAD2, TEAD3, TEAD4, TEF, TERB1, TERF1, TERF2, TET1, TET2, TET3, TFAP2A, TFAP2B, TFAP2C, TFAP2D, TFAP2E, TFAP4, TFCP2, TFCP2L1, TFDP1, TFDP2, TFDP3, TFE3, TFEB, TFEC, TGIF1, TGIF2, TGIF2LX, TGIF2LY, THAP1, THAP10, THAP11, THAP12, THAP2, THAP3, THAP4, THAP5, THAP6, THAP7, THAP8, THAP9, THRA, THRB, THYN1, TIGD1, TIGD2, TIGD3, TIGD4, TIGD5, TIGD6, TIGD7, TLX1, TLX2, TLX3, TMF1, TOPORS, TP53, TP63, TP73, TPRX1, TRAFD1, TRERF1, TRPS1, TSC22D1, TSHZ1, TSHZ2, TSHZ3, TTF1, TWIST1, TWIST2, UBP1, UNCX, USF1, USF2, USF3, VAX1, VAX2, VDR, VENTX, VEZF1, VSX1, VSX2, WIZ, WT1, XBP1, XPA, YBX1, YBX2, YBX3, YY1, YY2, ZBED1, ZBED11, ZBED2, ZBED3, ZBED4, ZBED5, ZBED6, ZBTB1, ZBTB10, ZBTB11, ZBTB12, ZBTB14, ZBTB16, ZBTB17, ZBTB18, ZBTB2, ZBTB20, ZBTB21, ZBTB22, ZBTB24, ZBTB25, ZBTB26, ZBTB3, ZBTB32, ZBTB33, ZBTB34, ZBTB35, ZBTB37, ZBTB38, ZBTB39, ZBTB4, ZBTB40, ZBTB41, ZBTB42, ZBTB43, ZBTB44, ZBTB45, ZBTB46, ZBTB47, ZBTB48, ZBTB49, ZBTB5, ZBTB6, ZBTB7A, ZBTB7B, ZBTB7C, ZBTB8A, ZBTB8B, ZBTB9, ZC3H8, ZEB1, ZEB2, ZFAT, ZFHX2, ZFHX3, ZFHX4, ZFP1, ZFP14, ZFP2, ZFP28, ZFP3, ZFP30, ZFP37, ZFP41, ZFP42, ZFP57, ZFP62, ZFP64, ZFP69, ZFP69B, ZFP82, ZFP90, ZFP91, ZFP92, ZFPM1, ZFPM2, ZFX, ZFY, ZGLP1, ZGPAT, ZHX1, ZHX2, ZHX3, ZIC1, ZIC2, ZIC3, ZIC4, ZIC5, ZIK1, ZIM2, ZIM3, ZKSCAN1, ZKSCAN2, ZKSCAN3, ZKSCAN4, ZKSCAN5, ZKSCAN7, ZKSCAN8, ZMAT1, ZMAT4, ZNF10, ZNF100, ZNF101, ZNF107, ZNF112, ZNF114, ZNF117, ZNF12, ZNF121, ZNF124, ZNF132, ZNF133, ZNF134, ZNF135, ZNF136, ZNF138, ZNF14, ZNF140, ZNF141, ZNF142, ZNF143, ZNF146, ZNF148, ZNF154, ZNF155, ZNF157, ZNF16, ZNF160, ZNF165, ZNF169, ZNF17, ZNF174, ZNF175, ZNF177, ZNF18, ZNF180, ZNF181, ZNF182, ZNF184, ZNF189, ZNF19, ZNF195, ZNF197, ZNF2, ZNF20, ZNF200, ZNF202, ZNF205, ZNF207, ZNF208, ZNF211, ZNF212, ZNF213, ZNF214, ZNF215, ZNF217, ZNF219, ZNF22, ZNF221, ZNF222, ZNF223, ZNF224, ZNF225, ZNF226, ZNF227, ZNF229, ZNF23, ZNF230, ZNF232, ZNF233, ZNF234, ZNF235, ZNF236, ZNF239, ZNF24, ZNF248, ZNF25, ZNF250, ZNF251, ZNF253, ZNF254, ZNF256, ZNF257, ZNF26, ZNF260, ZNF263, ZNF264, ZNF266, ZNF267, ZNF268, ZNF273, ZNF274, ZNF275, ZNF276, ZNF277, ZNF28, ZNF280A, ZNF280B, ZNF280C, ZNF280D, ZNF281, ZNF282, ZNF283, ZNF284, ZNF285, ZNF286A, ZNF287, ZNF292, ZNF296, ZNF3, ZNF30, ZNF300, ZNF302, ZNF304, ZNF311, ZNF316, ZNF317, ZNF318, ZNF319, ZNF32, ZNF320, ZNF322, ZNF324, ZNF324B, ZNF326, ZNF329, ZNF331, ZNF333, ZNF334, ZNF335, ZNF337, ZNF33A, ZNF33B, ZNF34, ZNF341, ZNF343, ZNF345, ZNF346, ZNF347, ZNF35, ZNF350, ZNF354A, ZNF354B, ZNF354C, ZNF358, ZNF362, ZNF365, ZNF366, ZNF367, ZNF37A, ZNF382, ZNF383, ZNF384, ZNF385A, ZNF385B, ZNF385C, ZNF385D, ZNF391, ZNF394, ZNF395, ZNF396, ZNF397, ZNF398, ZNF404, ZNF407, ZNF408, ZNF41, ZNF410, ZNF414, ZNF415, ZNF416, ZNF417, ZNF418, ZNF419, ZNF420, ZNF423, ZNF425, ZNF426, ZNF428, ZNF429, ZNF43, ZNF430, ZNF431, ZNF432, ZNF433, ZNF436, ZNF438, ZNF439, ZNF44, ZNF440, ZNF441, ZNF442, ZNF443, ZNF444, ZNF445, ZNF446, ZNF449, ZNF45, ZNF451, ZNF454, ZNF460, ZNF461, ZNF462, ZNF467, ZNF468, ZNF469, ZNF470, ZNF471, ZNF473, ZNF474, ZNF479, ZNF48, ZNF480, ZNF483, ZNF484, ZNF485, ZNF486, ZNF487, ZNF488, ZNF490, ZNF491, ZNF492, ZNF493, ZNF496, ZNF497, ZNF500, ZNF501, ZNF502, ZNF503, ZNF506, ZNF507, ZNF510, ZNF511, ZNF512, ZNF512B, ZNF513, ZNF514, ZNF516, ZNF517, ZNF518A, ZNF518B, ZNF519, ZNF521, ZNF524, ZNF525, ZNF526, ZNF527, ZNF528, ZNF529, ZNF530, ZNF532, ZNF534, ZNF536, ZNF540, ZNF541, ZNF543, ZNF544, ZNF546, ZNF547, ZNF548, ZNF549, ZNF550, ZNF551, ZNF552, ZNF554, ZNF555, ZNF556, ZNF557, ZNF558, ZNF559, ZNF560, ZNF561, ZNF562, ZNF563, ZNF564, ZNF565, ZNF566, ZNF567, ZNF568, ZNF569, ZNF57, ZNF570, ZNF571, ZNF572, ZNF573, ZNF574, ZNF575, ZNF576, ZNF577, ZNF578, ZNF579, ZNF580, ZNF581, ZNF582, ZNF583, ZNF584, ZNF585A, ZNF585B, ZNF586, ZNF587, ZNF587B, ZNF589, ZNF592, ZNF594, ZNF595, ZNF596, ZNF597, ZNF598, ZNF599, ZNF600, ZNF605, ZNF606, ZNF607, ZNF608, ZNF609, ZNF610, ZNF611, ZNF613, ZNF614, ZNF615, ZNF616, ZNF618, ZNF619, ZNF620, ZNF621, ZNF623, ZNF624, ZNF625, ZNF626, ZNF627, ZNF628, ZNF629, ZNF630, ZNF639, ZNF641, ZNF644, ZNF646, ZNF648, ZNF649, ZNF652, ZNF653, ZNF654, ZNF655, ZNF658, ZNF66, ZNF660, ZNF662, ZNF664, ZNF665, ZNF667, ZNF668, ZNF669, ZNF670, ZNF671, ZNF672, ZNF674, ZNF675, ZNF676, ZNF677, ZNF678, ZNF679, ZNF680, ZNF681, ZNF682, ZNF683, ZNF684, ZNF687, ZNF688, ZNF689, ZNF69, ZNF691, ZNF692, ZNF695, ZNF696, ZNF697, ZNF699, ZNF7, ZNF70, ZNF700, ZNF701, ZNF703, ZNF704, ZNF705A, ZNF705B, ZNF705D, ZNF705G, ZNF706, ZNF707, ZNF708, ZNF709, ZNF71, ZNF710, ZNF711, ZNF713, ZNF714, ZNF716, ZNF717, ZNF718, ZNF721, ZNF724, ZNF726, ZNF727, ZNF728, ZNF729, ZNF730, ZNF732, ZNF735, ZNF736, ZNF737, ZNF74, ZNF740, ZNF746, ZNF747, ZNF749, ZNF750, ZNF75A, ZNF75D, ZNF76, ZNF761, ZNF763, ZNF764, ZNF765, ZNF766, ZNF768, ZNF77, ZNF770, ZNF771, ZNF772, ZNF773, ZNF774, ZNF775, ZNF776, ZNF777, ZNF778, ZNF780A, ZNF780B, ZNF782, ZNF783, ZNF784, ZNF785, ZNF786, ZNF787, ZNF789, ZNF79, ZNF790, ZNF791, ZNF792, ZNF793, ZNF799, ZNF8, ZNF80, ZNF800, ZNF804A, ZNF804B, ZNF805, ZNF808, ZNF81, ZNF813, ZNF814, ZNF816, ZNF821, ZNF823, ZNF827, ZNF829, ZNF83, ZNF830, ZNF831, ZNF835, ZNF836, ZNF837, ZNF84, ZNF841, ZNF843, ZNF844, ZNF845, ZNF846, ZNF85, ZNF850, ZNF852, ZNF853, ZNF860, ZNF865, ZNF875, ZNF878, ZNF879, ZNF880, ZNF883, ZNF888, ZNF891, ZNF90, ZNF91, ZNF92, ZNF93, ZNF98, ZNF99, ZSCAN1, ZSCAN10, ZSCAN12, ZSCAN16, ZSCAN18, ZSCAN2, ZSCAN20, ZSCAN21, ZSCAN22, ZSCAN23, ZSCAN25, ZSCAN26, ZSCAN29, ZSCAN30, ZSCAN31, ZSCAN32, ZSCAN4, ZSCAN5A, ZSCAN5B, ZSCAN5C, ZSCAN9, ZUP1, ZXDA, ZXDB, ZXDC, ZZZ3
Column: mmc1.xlsx-S6_-_Transcription_Factors-TF

Paper: PMC7113608
